Paper: PMC6421297
Source: Rummagene, which extracts columns of genes from supplementary tables. Genes are given as human symbols even where the study used another organism, and not in the table's order.

Column: fneur-10-00124.nxml--Unnamed_2
Caption: following affinity chromatography purification (Table S1). Thirty proteins identified as ros targets were identified (**Table 1**)  Mouse brain Roscovitine-interacting proteins, either direct (like CDKs) or indirect (like cyclins)SynonymPAK4CCNT1CDK9CDK5RCSNK1DCSNK1ECSNK1G1DYRK1ACABLESPAK5DCAF1CSNK1G3CSNK1A1CDK5PIP4K2Ap90RSK2MSK2CDK16PIP4K2Bp90RSK1CDK18p90RSK3FAKCAMK4PIP4K2CPYK2ERK2ERK1CDK17CDK14
Genes (29): CABLES1 CAMK4 CCNT1 CDK14 CDK16 CDK17 CDK18 CDK5 CDK5R1 CDK9 CSNK1A1 CSNK1D CSNK1E CSNK1G1 CSNK1G3 DCAF1 DYRK1A MAPK1 MAPK3 PAK4 PAK5 PIP4K2A PIP4K2B PIP4K2C PTK2 PTK2B RPS6KA1 RPS6KA2 RPS6KA4
